Paper: PMC11437673
Gene lists read by software from the paper's tables and supplementary files (Rummagene). Names were converted to human gene symbols, whatever the organism studied; row order is not kept.

Column: 13075_2024_Article_3398.nxml-Table_1-Gene_Human
Genes (8): ACAN, ACTB, COL2A1, F2RL1, GAPDH, MMP1, MMP13, SOX9
